Paper: PMC12580783
Gene lists read by software from the paper's tables and supplementary files (Rummagene). Names were converted to human gene symbols, whatever the organism studied; row order is not kept.

Column: ab-25-0259.nxml-Table_2-Gene
Genes (7): VCP, MRPL3, SETD2, NIPBL, HSPA4, EP300, SRP54

Column: ab-25-0259-Supplementary-5.pdf-0-BFT; ab-25-0259-Supplementary-5.pdf-0-EMA; ab-25-0259-Supplementary-5.pdf-0-L1; ab-25-0259-Supplementary-5.pdf-0-a1; ab-25-0259-Supplementary-5.pdf-0-b1; and 2 more
Genes (5): HSPA4, SRP54, MRPL3, DNAJA4, SEC63

Column: ab-25-0259-Supplementary-7.pdf-0-BFT; ab-25-0259-Supplementary-7.pdf-0-EMA; ab-25-0259-Supplementary-7.pdf-0-L1; ab-25-0259-Supplementary-7.pdf-0-a1; ab-25-0259-Supplementary-7.pdf-0-b1; and 10 more
Genes (6): HSPH1, SEC63, HSPA4, MRPL3, DNAJA4, SRP54

Column: ab-25-0259-Supplementary-8.pdf-0-BFT; ab-25-0259-Supplementary-8.pdf-0-EMA; ab-25-0259-Supplementary-8.pdf-0-L1; ab-25-0259-Supplementary-8.pdf-0-a1; ab-25-0259-Supplementary-8.pdf-0-b1; and 11 more
Genes (5): VCP, NAT10, EP300, SETD2, NIPBL
